Paper: PMC7465721
Gene lists read by software from the paper's tables and supplementary files (Rummagene). Names were converted to human gene symbols, whatever the organism studied; row order is not kept.

Column: 13018_2020_Article_1902.nxml--Group
Caption: by CytoHubba plugin using the Maximal Clique Centrality (MCC) method, including FN1, COL1A2, SPARC, COL**3**  The top 10 hub genesFN1COL1A2SPARCCOL3A1CTGFLUMTIMP1THBS2COL5A2TGFBI
Genes (14): ATP13A1, CFAP74, CLU, COL3A1, GSK3A, HTRA1, MT-ND2, MXRA5, RAB11B, RPLP0, S100A4, SPARC, USP28, ZNF808

Column: 13018_2020_Article_1902.nxml--Name
Caption: by CytoHubba plugin using the Maximal Clique Centrality (MCC) method, including FN1, COL1A2, SPARC, COL**3**  The top 10 hub genesFN1COL1A2SPARCCOL3A1CTGFLUMTIMP1THBS2COL5A2TGFBI
Genes (10): CCN2, COL1A2, COL3A1, COL5A2, FN1, LUM, SPARC, TGFBI, THBS2, TIMP1
